Paper: PMC4684236
Gene lists read by software from the paper's tables and supplementary files (Rummagene). Names were converted to human gene symbols, whatever the organism studied; row order is not kept.

Column: pone.0144085.s002.docx-0-Cytokine
Caption: Means and standard deviations of different cytokines fold changes in duodenum (D), jejunum (J), cecum (C), spleen (S) and tendon (T) in infected birds and non infected controls at different time points post inoculation(DOCX)  Click here for additional data file
Genes (7): LITAF, IL6, IL10, IL2, IL17A, IL5, IL4
